Gene lists read by software from the paper's tables and supplementary files (Rummagene). Names were converted to human gene symbols, whatever the organism studied; row order is not kept.

Genes (9): CCR10, CCR4, CCR6, CCR7, CD4, CD8A, CXCR3, CXCR5, KLRB1
Column: v1.xml-Table_2-Specificity

Paper: PMC4347402
